Paper: PMC6500460
Gene lists read by software from the paper's tables and supplementary files (Rummagene). Names were converted to human gene symbols, whatever the organism studied; row order is not kept.

Column: v1.xml-TABLE_1-ATM_signalling; v1.xml-TABLE_2-ATM_signalling; v1.xml-TABLE_3-ATM_signalling
Genes (11): ABL1 ATM CCNB1 CDC25C CDK1 CDK2 CDKN1A CHEK1 RAD51 TP53 TP73

Column: v1.xml-TABLE_1-S_entry; v1.xml-TABLE_2-S_entry; v1.xml-TABLE_3-S_entry
Genes (13): ABL1 ATM CCND1 CCND3 CCNE1 CCNE2 CDK2 CDKN1A CDKN1B E2F1 GSK3B RB1 TP53

Column: v1.xml-TABLE_1-Unnamed_4; v1.xml-TABLE_2-Unnamed_4; v1.xml-TABLE_3-Unnamed_4
Genes (9): CCND1 CCNE1 CCNE2 CDK1 CDK2 CDKN1A CDKN1B E2F1 RB1

Column: v1.xml-TABLE_1-Unnamed_6; v1.xml-TABLE_2-Unnamed_6; v1.xml-TABLE_3-Unnamed_6
Genes (8): ABL1 ATM CCNB1 CDC25C CDK1 CDK7 CDKN1A CHEK1
